Paper: PMC11215145
Source: Rummagene, which extracts columns of genes from supplementary tables. Genes are given as human symbols even where the study used another organism, and not in the table's order.

Column: DataSheet_1.docx-0-Antibody
Genes (12): CCR10, CCR4, CCR6, CD19, CD4, CD40LG, CD69, CD8A, CXCR5, KLRB1, NCAM1, TNF
